Source: Rummagene, which extracts columns of genes from supplementary tables. Genes are given as human symbols even where the study used another organism, and not in the table's order.

Genes (1408): CTH ACSS1 DDX17 AP2M1 ITGB2 IFNAR2 ETV7 DDX46 RIF1 SLAMF7 RTCB NUB1 RIGI HAX1 TMX4 LRRC3 BST2 CXCL3 TNFAIP1 GALM COPB2 STIMATE-MUSTN1 RTP4 SLC27A3 SLC25A14 CFAP126 COX5A SMAP1 RABL2B ERH TRIM14 ACTL9 SUGP2 LZTFL1 STK10 DDX47 CNIH3 MAN1A1 TOMM6 PCM1 PIEZO1 DRC3 ITGAX U2SURP IL5RA KIF1B ARPC1B TRIM56 TIPIN STAMBPL1 ALDOA REL YPEL3 LBH CYREN ANXA6 CABIN1 ANKRD28 SIN3B ERG28 SEC61A1 RTF1 ADPRS SEMA5B IL18RAP CCNB3 MAF SAT2 MXD1 SMC4 RREB1 MIB2 REEP5 GOLPH3L POLH TCF7 PSD4 CLSTN3 UXS1 PNPLA2 NEK8 TNFSF13B C1orf56 COQ8B LUC7L3 IPO8 HMGB2 DCAF10 CAPN15 PDLIM5 LIN52 LRCH4 PSMA7 GGT5 TEX264 CCM2 TCHP IFT70A GBP1 TMX1 FCHSD2 CBLL1 THEM4 YPEL2 MOK C16orf54 ZCCHC2 ZSWIM6 ANKRD63 MPRIP SGPP2 CMPK2 RGS1 TSPAN32 GBP2 MTMR1 SPAG6 ZFYVE27 USP20 PDLIM2 BLOC1S4 UVRAG HDAC1 SPCS3 RBL2 RNF125 EPAS1 ACO1 DNPEP GFPT2 PPP1R15A HLA-DMB PIH1D1 AARS1 EIF2S1 DUSP5 PRRC2B TNFSF10 OAS3 GMPR GSDMD BUB1 RNF7 FYTTD1 RGL4 DAPP1 CCT8 DIP2A STAM ATG4B PRNP ARHGAP4 FURIN LLGL2 SMAD3 CFAP99 SFI1 EHD4 ATF4 RAB8B EMID1 NFIA ESYT1 ICOS CALCOCO2 RFC5 KLC1 NACC2 GLCCI1 CD47 MAP7D1 LY9 IER5 CTSF SLC16A11 RGS10 UBE2L6 XPO1 STAT5A CFH RASGRP3 SIRPG PDE4A GALNT11 CTSS AHSA1 EPB41L5 LZTS2 DENND2D AK7 GIMAP7 SGK1 APBB1IP PDE4B PLEKHG2 APBA3 SOS1 TNKS2 FYN PBX4 CASP7 KCTD7 CDCP1 PWWP2B IFI35 SHISA5 EMG1 UHRF2 CEP250 CHST11 EIF2AK2 BAX UBFD1 PSME4 ENDOD1 SQOR DMAC2L HLA-E LIMD2 N4BP1 CD5 TARS1 NTAN1 PRF1 PROK2 TSHZ1 FBXL20 SH2D3C IFIT3 VSIG10L OGT CEMIP2 TAPT1 UNC93B1 LARP4 RGL1 TMEM67 SP110 R3HDM2 ANKIB1 PSENEN CEP128 SORL1 DOK4 BBX SRSF5 EPSTI1 ZNF148 FBXO32 USP11 PYROXD2 DHX58 BSCL2 TRAPPC10 KMT2A GSG1 IL12RB2 ANKRD18B EXOSC9 TMEM9B SOCS3 THEMIS2 UBAC1 ARID3B ANK1 SESN2 SLC35G2 NUP88 CTBS CDC42SE2 SRRM1 ARID2 FBRSL1 ATP2B4 DNMT3A RASGRP2 MYO1G SLC1A4 COLGALT1 FXN PSTPIP1 AAK1 MIMS2 ASB2 SNAPIN HNRNPH2 KPNB1 HNRNPAB ZDHHC7 NCOA7 AMPD3 TRA2A CD63 P2RX4 R3HDM1 RBM39 MAP4K1 STN1 HIP1 DHX9 DRC2 IL27RA NDUFV1 SLC16A1 MX1 AKAP17A SYAP1 FAM120A PHLDA2 ADAM19 CD274 TMIGD1 PRPF39 PLEKHB2 PRP4K MATK TUT7 TMEM217 ERGIC1 TMEM109 ARMC5 TMED9 MIF4GD MADD TCIRG1 SYNCRIP NDRG1 SLC7A5 GRK5 SH3GLB1 TMEM126B TRIB2 DGKZ HERC5 DPH2 VPS8 CCT7 NCOA3 GBP4 E2F3 CEP85L YIF1B SH3BGRL3 ACTR3 ITPR3 SYTL2 GYPC RAP1B HSPA1A MTCH2 MLEC USP42 SELENOK AP2B1 DHRS3 MRFAP1 QKI GBP3 WASHC4 PLB1 RESF1 CCIN MTA1 RP2 CCDC88C MMUT NUPR1 SHFL RPL23A S1PR1 CCDC40 SOCS2 ADCY7 ABCG1 KATNIP CXorf38 MAP3K20 GGA1 RNPC3 HNRNPH3 ZBTB18 TNFAIP8 RNF34 IFT172 NAAA NKTR ADGRG5 EMC2 CFAP206 DTNBP1 CNPY4 ME2 UTP20 PES1 RAB3GAP1 CHD3 SNTB2 PCYOX1 NAGS GIMAP4 AP1AR PTPN4 CASK ARHGAP11A THG1L SBNO2 HSH2D ABRAXAS2 ZNF672 ZBTB1 TMEM204 FNBP1 APEX1 SRRT IDH2 SLC38A5 GADD45G AKAP8L CHAMP1 HIC1 ARL4C PFDN2 MYCBP2 NUP160 PLEKHO1 CCDC117 CARD19 ST6GAL1 TRAF5 SELL SCAF11 PSME2 UFL1 TTL CMTM7 ISG20 POLR3D FOSL2 SEC24D IFITM3 SYNE2 CMC2 ITGAL RSRP1 APMAP FCGR3A PHF19 ARGLU1 RASSF1 RBM33 IL10RA FAM107B CAT YEATS2 MTHFD2 PPM1M GINS2 EIF4G1 USP36 ARLN NUDT16L1 KTN1 GAMT PPP1R12C TTC17 CSAD IFIT2 JAK2 MNT ZBP1 PIK3R1 INSIG1 TBX21 SSBP4 CNP ZSCAN23 LTB4R ID2 FRMD4B MR1 TDRD7 MAN1C1 ACAP1 GPR15 PTGER4 C19orf25 RFX2 NFKBIE CSF1 LDLR CIMAP1B PNPLA7 BIRC3 EFR3A PAXBP1 TTC31 PALM2AKAP2 RIPOR1 GNAO1 MPHOSPH8 CNIH2 UPP1 HAPLN3 CD68 GAS2L1 RPS11 HK2 REV3L GRAMD1A CCAR1 PRPF38B SNRNP70 PHLDA1 DDX21 AJUBA MIEN1 ZNF512 SUZ12 TACO1 LAP3 PLCB2 PTMS SHMT1 ARID5A CD79A DYNLT1 CLEC2B MAD2L1BP ZRANB2 ADA CFAP70 TTYH3 BAHD1 XIAP ARK2N LDLRAP1 VIM SIRAL2 UEVLD MAZ MICAL1 PSMB9 IFI44 YEATS4 TUBG2 ZFP36L2 IFT74 FDXR MED27 FUBP1 HEXIM1 ITPA DNAH6 NXF1 NEDD1 CREM BRD7 CST11 SIGIRR TENT4B GPR27 CDC25B NANS SLC25A36 TOM1 CCDC9 HNRNPDL PCGF5 RSAD2 LMAN1 GNAI2 GLIPR1 USP10 PCID2 LGALS9 PDE4D KNOP1 SRP54 MGLL LGALS8 PHF11 PRKX NIN UCP3 RPS4X ZNRF1 MDFIC STK36 HIVEP1 AXIN1 IRF8 IFT81 UBA2 ETV6 TRIM8 TRIM34 CHD8 P4HA1 BRPF1 TDRD3 SLC4A7 IFITM1 CDK1 CDK10 MRPS6 NEK2 TRIM22 CDK5R1 SLC75A1 TBC1D10C ZBTB7A CSNK1E LIPA TSC22D3 MYADM SLC6A9 SAMHD1 RPAP3 ELOC ARF1 UNC13D NFATC2IP CHTF8 BCL3 CCDC30 FCGR3B PPP1R37 UBTF RSAD1 RAB27A ABCA7 TMEM71 KLHL12 ZNF738 BECN1 PTPN22 COLGALT2 C1QTNF6 CSE1L LEPROTL1 HELB CNN2 ERC1 GPD2 USP19 C21orf91 MXRA8 ABHD1 ATAD3B PARP14 NMI CLPP EMD KIAA0040 CALM1 TRIM25 EZH1 ANKS6 HNRNPK RND2 MOB3A TMEM120A UGP2 BMP2K HAGH EVL HPCAL4 BAHCC1 IGFBP6 NFKBIA LENG8 SH3BP1 IFT38 TMEM263 KLHL5 ORAI2 CMTR1 SNRPD1 DPP4 SAMD9 SP100 PIK3CD DPY19L3 PMAIP1 FNDC3B IFT56 ADD1 CMTM3 SLC20A1 ZC3HAV1 GATA3 UBE2I APOL6 IFT25 ADAR MYL12A GRIPAP1 FBXO7 SF3B1 IL1RN MANSC1 CFAP298 AMPD2 SCAMP1 PRMT3 PLEKHJ1 NRDC AKNA NISCH FBXO11 MRPS18B HSDL2 DGKE LRRC8A SLC2A3 LINS1 TMEM140 BAIAP3 RRN3 CFLAR DTX3L GSE1 PAPOLG RFT1 TGFBR1 PTPN1 IFNL1 IFNW1 RALB CD38 TAGLN2 TRANK1 RUNX3 PLEKHF1 BLM CACUL1 EPB41 CTSC JAKMIP1 NAA25 TSEN54 TRIM5 AKAP9 C19orf44 HSP90AA1 GDI1 SAT1 JMJD1C FASLG CCND2 LMO4 LPAR3 PPM1K MLKL TRIM21 OASL NFATC3 USP14 GOLGB1 CASP4 ATG2A TCF3 H2AC6 PARP11 PDGFRB ANO10 IRF9 PPP1R16B RELL2 BLZF1 PHKA2 JMY LRRC14 DOCK8 TTC39C TBL3 GIMAP8 SCARB2 CYLD MSL3 HDGFL3 IL4R SNRNP48 TCTA MED31 ENY2 MKNK2 CFDP1 LY6E TMEM131L CISD1 PHTF2 DOCK10 TUB TTF2 PLEKHG3 ZBTB34 NAA35 PPP2CB ELOVL6 LTB STX11 OAS2 RNF187 PSIP1 ZBTB43 ZNG1A CLIP1 SFXN1 SYNGR2 WIPF1 MOB1A RWDD2B CHD1L C7orf57 IL15RA USP18 PSMB8 MX2 BEX4 ARHGEF3 LIMS1 VAMP2 VASP HLA-C ARRDC1 TNFSF4 PDIA6 MORC3 CYBC1 GUCD1 ALG11 ZNF267 PARP4 S100Z CDK5RAP3 CSNK1G3 STK40 S100A4 FKBP11 BIN2 CDKN1B KNCN TM2D2 APBB3 NARS1 EHMT2 NBL1 HM13 SLK HNRNPA2B1 SLAMF8 PLSCR1 ZNF165 PTTG1 SKIL STX3 MCTS1 BAIAP2 DNAJB6 IFNG LRRC70 ELP1 CRIP1 BUB3 TBC1D1 CNOT6 ZNF692 NSMCE2 LEMD3 BCAT2 PI4K2B FILIP1L IL17RB MTG1 RBCK1 RRM2 OR4D9 PABPC1 DKC1 TPI1 VPS26B DHX36 SH2B1 HPS4 DYRK1B MXI1 GTF2E2 MPZL3 CASP1 KIF20B TEX30 GADD45B ATP8B4 ANXA11 PBXIP1 MSL1 EVC ZEB1 PNPT1 MAP2K6 PSME3 NME9 FGFBP2 NFKB1 BIN1 STX16 ITGB7 PASK RMI2 COTL1 LRRC23 TRAF1 DTX4 USF2 CETN2 CD48 TPPP KDSR DR1 CBX3 PCMTD2 UTRN PPP1R3E PRKD2 HDAC6 ANP32B CCDC69 MRPS25 RTN3 RALGAPA2 HIF1A ENO2 MRPS33 MED15 SUPT5H ZC3H12A ZFYVE26 PTPN12 WWP1 UPF3A HCCS PSMD1 RGS14 SLC16A7 NDUFAF6 TRIP12 APOL3 RHOT2 PPIB CCDC61 LIMK1 DCTPP1 TRIM38 GNG5 UCHL3 ALDH3A2 ATG16L1 TRIM69 THBS1 TOP1 CEP112 DRAP1 CHFR B4GALT3 UTP11 SLFN5 TBC1D24 DBN1 MPHOSPH9 DRC10 GART CATSPER2 INAFM1 ARL6IP5 MCM7 ATG16L2 FBXO9 ECH1 PGGHG TSPAN5 CD33 OPRL1 HNRNPL MNMIP1 CRIP2 DDX60 DNAJC13 ANKRD13D MYL4 CYTIP RNF213 SPTLC2 FOXP1 PLCG1 USP48 OGFR ECPAS TTC39B GFM1 IRS1 XAF1 AHR HMG20B JAML LAG3 UBQLN2 LMNB1 PM20D2 KLF2 MAP3K3 SMG1 IAH1 SCOC SMC1A ECHDC2 SSR3 MAP9 LAMP3 EIF2S2 APOL1 CCR5 STK38 ATF7IP2 LMBR1L SLC25A42 IFI44L ZMPSTE24 RALA SDF2L1 SPAG1 TTC38 MMS19 DMTN SPOP PRSS23 NARF ATP6V0A2 PNN FGD3 AKT3 ZNF107 DDX60L GPBP1 FBXO6 HCLS1 SLC51A CIRBP SLC12A9 AIM2 CNDP2 COQ8A METTL9 CHCHD7 AFF1 BCAP29 KLHDC9 HELZ2 BCL2L14 UBXN11 KAT6B PRPF38A KIF24 DNAH7 ATP8B2 AMPH STAU1 CTNNBL1 IFIH1 LRRC2 IGF2R SLC35A1 HYCC1 NAPA TPM4 CLDND2 GBP5 FGD2 SRBD1 MYO1F CD82 MAPK8 DNAJA1 RPS26 IFI27 SLC27A2 MIDEAS MYD88 ARAP3 EWSR1 RBPJ TAP2 PSAT1 CD9 JAK3 PKIA SNAPC3 H1-2 TMC8 CBFB PTPN2 EIF4EBP2 BAZ1A LUC7L FARSA PUM3 LRRC42 TANK ZNF683 TMEM121 TMEM120B KARS1 DGKA EME2 IL16 DOP1A VRK2 SRFBP1 SIDT1 KIF3B METRNL TMEM231 DENND4A USP53 PEAK1 ATM KLHL3 ZMYM5 MYDGF TRRAP FAR2 TP53BP1 STARD9 USP15 ATP5IF1 CENPH CEBPB INF2 THRA RNF157 ERAP2 LCK CCNL2 XRN2 USO1 FTL NADK CAP1 TRA2B IFI6 SP140 HBG2 FAM20B DCUN1D5 CCZ1 PTK2B HOXB9 ARHGAP9 PTBP1 CIZ1 BATF3 HIPK1 XRN1 APOF RAB5IF TENT4A RAP1GAP2 IL2RA CD2AP CYFIP2 SETBP1 HPS5 CATSPERG C4orf33 PYCR1 SPRYD4 NAB2 ITGA4 GCH1 ETNK1 ATXN2L KCNAB2 CIBAR2 TRAM2 SLFN12L KATNB1 BATF NAE1 TIMM22 TCAF2 DPYSL2 ARHGEF18 TNFAIP3 PPP1CC SNRNP200 AGO4 STK16 DYNC2LI1 CD200R1L ZMYND8 GEM PRKCH CD44 PABPC4 NLRP1 SRSF6 ZFP36L1 NLRC5 TSPYL2 KLHL17 CASP10 STIP1 RSPH14 THRAP3 BAG1 CMIP CHST12 CHAC1 PTPN7 PRKCA SPDL1 PLAUR TINF2 CFAP43 KLHL24 CTNS SAMD9L NBEAL2 CEBPE NT5C3A NOLC1 SPEF2 KDELR3 CD55 FHOD1 LRP8 YWHAE TMT1A BIVM ATP7A RPS6KA4 PLAAT4 CHMP5 TMEM250 CENPI LPIN2 EZH2 ADGRE5 TP53I13 FLOT2 ACAD8 RASSF3 THAP11 CCDC184 NPRL2 SAMD3 CCNL1 CLN3 TRAFD1 WDR54 KDM8 CAST SORT1 ENDOU ZNF318 WARS1 RCSD1 SMG7 CD6 GADD45A ARID4A MIER1 UBE2E1 H2BC17 STAT2 POT1 CCAR2 COPB1 PRDM1 MGA RBM25 GPATCH4 PPOX DIDO1 CRBN ABI2 APBB1 ALKBH7 SPATS2L CYTH4 UCP2 PHYH STAP1 RNF31 RO60 TNFRSF1B DZIP3 TIMM8B POU2F1 LRRC37B SAP130 HCFC2 UBE2K IL17RA ODC1 SNX6 ARHGEF1 UHMK1 NKAIN1 NF1 GATD1 HERC6 PSMA4 POM121L2 ISG15 RPF2 MOV10 FUZ STAG2 AGPAT3 IRF2 ZC3H4 IGLL1 TACC3 IRF7 CFAP69 C11orf58 VPS37B DYNC2H1 CCDC88B IFIT1 SLC2A4RG TTLL3 MAP2K3 TRIB1 EMC6 SNX14 DNAJB2 ARHGAP30 TRAF3IP3 RLN1 UBASH3A HPGD CWC22 KRR1 LACTB WDR35 RPS6KA1 AOAH BCAS4 PSMB5 EI24 ACIN1 LANCL2 TMC4 SMARCA5 CPNE2 FUNDC1 LSM2 TPP2 ELF1 TLN1 RIPK1 MAP3K5 CAPN10 IDH3A PARP10 PML GZMB EFHC1 ECE1 SLC35B1 RAD23A CARD16 C12orf57 SUPT3H SKAP1 TNF MRNIP TMC6 HMGN2 SERBP1 ANKRD36B CFAP276 CCSER2 IFIT5 STAT1 ATP6V1B2 GPX1 UBALD2 KDM3A SETX STING1 LRRN3 SPTBN1 PARP12 OAS1 PIM1 CD164 FASTKD1 NFKBIZ SKI RPS6KA5 RRBP1 CCL18 CLDND1 PNISR LSM14B
Column: mmc16.xlsx-IFNB_Epi__-_NA-SYMBOL

Genes (2087): POLR1B ERI1 ATP6V1B2 ZPR1 MAPK8 ITGAX ETV6 LARS1 KLHL2 YTHDC1 UTP20 SLC25A39 AKAP9 ADK ROCK1 ZKSCAN1 WHAMM FANCG ZFR MEAF6 ARPC5L TBC1D14 LAP3 ERN1 GPD1L USP18 GZMB G3BP1 CARD8 BZW1 STARD3 PNRC1 NCOA3 VPS4A RABL2B PCNX2 ARHGAP11A RGS14 YIF1A DESI1 INPPL1 SMARCC2 RPF2 COQ8A GBA2 R3HDM2 TMEM126B TCHP ATAD3B RAB33A ITGA1 ETS2 SET CFAP36 MED23 NMT2 CRYBG3 RFT1 STAT1 GSE1 VPS8 TOP1 ZNF581 ATP6V1E1 GSTK1 HYCC1 KMO CNPY4 SLC7A5 SLAMF8 PPIB MR1 SFXN4 ARIH2 HMGB2 TM6SF1 UTP11 TNFRSF12A SEPTIN6 TMEM120B WDTC1 POLR1F GPX1 ITGAL CWC22 C19orf25 WIPI1 UBE3A TIMM44 FAM120A CHAC1 RIPOR2 OAS1 TPM2 C19orf53 AIMP1 COX7A2 ACAD8 PCBP2 BNIP3L MID1IP1 CHD6 ALDH3A2 GDF6 CHD3 BRWD1 HERPUD1 FAM111A COXFA4L2 GLS DYRK1B GAR1 SAP30L SH2B1 FBXO11 STAT4 ORAI3 SOS1 IL4R PAPOLA RPS19 GLCCI1 KHDRBS3 PLCB2 HMG20B SLC25A5 ZDHHC8 TDP1 PSMA4 CSTF1 KCNA3 PHF20 OGT WBP4 FLYWCH1 IDH3A FOXK1 RTN3 CCDC88B ARHGEF1 HBEGF ITPR3 VEGFA ATG4D ALKBH7 MOK PRPF38B ENDOD1 SNX30 TNPO1 ELF2 RNF34 SESN2 INPP5B TTLL3 TRIM23 CIRBP SLC25A42 YPEL3 SMC6 ANKS3 PPRC1 IQGAP1 USP47 IVNS1ABP SRM RBCK1 SORL1 FYRD1 RNF149 FGFBP2 PCID2 PPP4R2 ABCD4 COX17 CASP2 LANCL2 PIK3R1 UCHL3 HMOX2 FAM78A FILIP1L MIMS2 ABHD4 PPP2R5C CMC2 COX20 EIF2S2 RASA2 LARP1 KBTBD8 DAXX FLOT2 PAFAH1B1 EIF2AK2 AKT3 EIF3D BYSL LYRM1 COQ8B BCLAF1 ZC3H8 GIMAP4 MCTP2 LY9 UTP6 DUT NAE1 MNMIP1 THEMIS2 HNRNPH2 TLE4 SHISA5 ATP8B2 STIM1 RBM43 GMNN ETV7 CFDP1 CLSTN3 SLC2A4RG CALCOCO2 BTN3A2 CTSH LMBR1L HSD17B10 ZNF394 LFNG CD81 ATF7IP HDGFL3 LRRC42 EIF4G2 SIRAL1 CD58 BRD3OS PTGER4 CREBRF ABCF1 FAM107B ZBTB32 MYO1F CKAP2L LZTS2 DNAJA1 IFIT5 UCP3 METTL26 MAF RAP1GAP2 EIF2S1 KIF3A BCR LMAN1 RAN RANBP1 MIB2 SLC39A10 C1orf122 ITGA2 GIMAP7 LMO4 ATF3 MFHAS1 HIF1A ODF2L SAMD1 MYO18A MBD5 ITGB2 HAX1 DNAJA2 JDP2 STARD3NL PTMS NCKAP1L EAPP ATAD2 ADAM8 TIGIT SETD2 IFIT3 MAN1C1 SERINC5 WWP2 PLEKHB2 KDM3A KARS1 SRSF6 CTC1 REV3L PTPN1 EIF1 N4BP1 DPP9 SRF SPTLC2 USP14 XRCC5 COG4 TASOR2 ANKRD13D FAM3C DIP2A NAB2 DPH2 SERBP1 RPRD2 NOC3L PRDM2 ALDH6A1 STK16 MYADM GRN TGIF1 MTDH BTG1 TIPARP ETF1 DKC1 SYNE1 ATP5F1A NKIRAS2 CASP3 MFSD6 PGGHG FDXR TCP11L2 SRSF2 GALM PPP2CB LENG8 ATP6V1F CYTH1 POLR3GL DSTN ZNF862 ARMCX3 SLC7A1 PML PXK MRPL35 PDIA6 GFM1 ANXA6 ACTN1 LDLR VAMP2 SEC61G CLIP1 TRABD COTL1 MSH6 INPP5D DIS3L EPS15 STRAP SUSD6 TES ACSS1 ACAA1 NFKB1 NDUFAF4 RNF187 CYCS NPM3 TSEN54 RDH10 CLTC MARCHF9 SECISBP2 ERO1B RRP15 FRAT1 MEGF8 YWHAZ TBL1X GNG5 RBMX PLEKHO1 PSMB7 DMWD CD247 PARP14 PRMT1 ADPRS TDRD7 COPB2 STAM SRSF1 ARPC2 NR1D2 IL16 STK36 CNIH2 OGFR KLF2 AKR7A2 PSAT1 GRWD1 FZD6 EZH1 CCNG1 CCM2 ECHDC2 PNPT1 H2AC6 LETMD1 ANXA4 UBE2D1 MRFAP1 ARF4 TMEM126A MICOS13 ANKRD11 SCML4 PLRG1 PCYOX1 TRA2A YWHAE SGPP2 DCP1B SLC16A1 SPATS2L HK2 XPO5 HNRNPC THYN1 TUBB TPST2 TSR1 GTPBP3 FBXO6 WIPI2 PSPH CLSTN1 PUM3 SLC38A1 FAM8A1 QKI ATG2A PCNT UBXN1 NFKBID CTPS1 SMG7 XKR8 BIN1 ZNF692 TARS1 PSMD11 PTGER2 FOXP1 ATP2B4 ATAD3A EIF3A ADO GNB1 KLHDC2 LRRC8A HRG LAG3 SLC16A7 CIAO2A SRRM1 LHPP COCH SNRNP40 PNISR TCOF1 PWWP3A SLC50A1 DAPK2 GRK5 ADH5 ATP5IF1 ACAP1 SLC2A11 CDIPT LDLRAP1 OSBP MT1F ACIN1 MAPK14 ESF1 ISG20 HSDL2 SRP14 PHF11 ITM2B BPTF MYD88 GNL1 FCF1 KMT2A APBB1 CHST11 UBXN8 CCP110 ZBTB38 CCDC14 ZNF22 ZNF267 PARP10 MTCH2 BIVM GRAMD1A MED31 SBNO2 MTHFD1L PLEKHF1 ELP5 OGA EIF3CL DHRS1 VHL NDUFAF6 PIH1D1 MRPL3 RSPH14 TNK1 BACE1 FUZ ECHDC1 ANKRD13A YPEL1 DTX3L LUC7L3 YPEL5 CAT ATIC WDR3 C11orf58 PLAC8 MAP2K3 TPCN1 NIFK SH3GLB1 CNOT6L VPS11 SKIL SKA2 MRPL33 ING4 PPP1R21 GNAI2 MARK2 CCT8 WDR43 EIF4EBP1 RNF139 IFI35 SMAP2 NOLC1 PNN TNFRSF18 SDHAF1 PSMB9 FAM241A TUBGCP2 UBA7 SP2 SNRNP200 USO1 PARP1 ERG28 FCHSD1 AP4E1 RNPEPL1 PLCG2 DNAH6 SNRPG TTC19 SPATA24 NAMPT DCUN1D5 UBE2E1 CAMK2G KCTD17 EPC1 REEP5 ARPC4 ANLN PLAU HIP1 CCR3 TRUB1 SNRPB2 H2BC12 ITPA EVL RSRC2 SNRNP48 S100PBP MIGA2 ADM2 CDCA7 SLC12A9 EIF6 PSMD3 WTAP HSD17B11 BCL11B CHMP5 ILF2 PRKCA ZNF292 SAMM50 MRPL16 P4HTM FAF2 TNIP1 D2HGDH PWWP2B SNRPA STIP1 AGO4 GOLPH3L GPR35 LRCH1 ST13 CD38 PIP4K2A VAMP5 NOL6 PITPNC1 KDM5B TC2N HECA STRN3 ALDH16A1 RCSD1 SLC9A7 AKAP13 SFI1 STAMBPL1 WDR12 ZFP69B VCP ENY2 BRCC3 GRHPR IQGAP2 ERH HOPX ATF4 DRC2 CH25H UBE2D2 SYTL3 MRPL54 CEBPB TMCO4 NLE1 PASK ARID5B SLC35C1 ABCG1 SEMA4A DBP HUWE1 DZIP3 RHOH UFL1 FBXL15 UBE3C BEX4 ELAPOR2 REC114 MANBA NT5C3A TMEM14A STK26 SLFN5 GRPEL1 TSEN15 METAP2 ARHGAP4 DYNC2H1 USP11 TMEM109 KIF3B GARS1 DUSP6 RPS6KA5 ARCN1 GPD2 ZDHHC14 LTA4H ZBP1 PYCR1 GART PINK1 CREM ATRX DHX36 UHMK1 THEM6 NTAN1 IRF1 GADD45A ANTXR2 TAP2 C1orf21 OSTC GTPBP1 ZC3HAV1 ZNF541 ZC3HC1 ABLIM1 RBPJ ABCC10 MED27 SNX2 GON4L NAP1L4 RIGI SLC35D2 HDAC1 MYL12B PPP6R3 FCMR GMFG HEXIM2 SNX12 RPL22L1 SIRT2 PER1 PEA15 POLR3D THOC5 KAT7 SKI GOLGA7B NUAK2 KAT6B FOSL2 ADSL TMEM222 PRP4K IFIH1 PRPF38A MAT2B AKR1B1 SMC4 SAFB2 C19orf47 CCT2 GFPT2 STK17B CUL3 HNRNPUL1 ANXA2 AP1AR CNIH4 P2RX4 PLPP5 IFI44L SH3BGRL SDHA SPCS3 DNAJB6 DPH3 NDUFV1 BCAS3 NAA16 DYNC2I1 MFN2 DPYSL2 SLC35F6 MRPS18B SNAPC3 POLD2 RABGAP1L TAF2 SENP6 AAK1 FBXL19 MORN3 SAR1A ARL3 UNC13D CNNM2 ANKRD36B GLG1 BTN3A3 STX4 TMEM245 IL17RB RRP8 IL21R DPEP2 TMEM107 PTP4A2 IVD CFAP43 ABHD17A KLF6 ULBP1 TCP1 MED29 TBC1D20 ZNF92 NLRC3 GPT2 TWNK WHRN AKAP8L OCEL1 SUB1 SQOR CCDC47 NIPAL3 MPHOSPH8 TMEM250 CRYBG1 ATF7IP2 ACTG1 DR1 CYB5A SRSF5 DENND1B NKTR GUSB SFXN1 RASAL3 PHLDA1 PPP6R2 FTL PAK1 RO60 CRTAP SPOP TPP1 G3BP2 USP7 SMC2 ABCC5 LAX1 RNASET2 TRAF1 MKX TRIB2 GRIPAP1 FCSK COX14 LONP1 RBBP8 MIS18BP1 BCL2 ATG4B ATP6AP1 SH2D2A ECH1 SRP54 DDAH2 FNDC3B UPF1 GPATCH4 EPAS1 NR2C1 BIN2 RNPC3 STAT3 PCMTD2 GOLM2 CNN2 TACC3 NOL11 HSPA9 RBL2 GNA15 JMY FASTKD4 SEM1 PDE3B ADIPOR1 IFT74 SSBP3 RAB3GAP1 RNF169 POC1B NME1 FOXO1 CARS1 GOSR1 LRRC59 EFHD2 F12 TMA16 STT3B PGPEP1 HTATSF1 IRF4 PSEN1 KLC1 TXNRD1 MVB12B SEMA4D RALB ARHGAP18 GOLT1B PPP1R9B DRC3 C5AR2 CEP68 STX3 LRRC23 LIMD2 RBM39 ANKRA2 GCC2 FURIN PTTG1 TCEAL8 TNFRSF1B PRDM1 GTPBP4 EIF1B ECPAS DBN1 MAD2L2 CCDC184 PSIP1 GRAP2 IL12RB2 TRAF3IP3 SUZ12 CALU SIPA1 ATG10 JOSD2 SLC27A3 IL2RA RRS1 SOWAHD NOL10 LCP1 RIOK1 MIEN1 TPP2 PSMD14 PKIA ATG14 MPHOSPH9 SNRPB CYB561 FBXL5 NOP53 CISD1 CNDP2 HMGA1 GYPC TBC1D10C GNL3 NFATC3 CTSF HOXB9 IWS1 TET1 UBE2V2 DDX10 SHMT2 IKZF4 GPR155 HEXA PIEZO1 EME2 WWP1 TMED9 SLIRP CALM1 HIGD1A STC2 EXOSC4 SPNS3 TRAT1 VASP SELENOS KHDRBS1 PJA1 RASA3 BMP2K ATM ARHGAP9 BATF3 ERAP2 CUL9 CASP8 TNFSF10 OAZ1 GPR132 CHD2 HSD17B12 XRN2 TMEM42 CASP8AP2 CDC42SE2 HERC2 CD48 GBP1 LTA AMDHD2 FYB1 FGFRL1 U2SURP PSME3 SEC13 UNC93B1 EEIG1 HIPK3 MAGOHB RPL14 GADD45B MRPL15 GLRX2 DPF3 PODNL1 RP2 LRP8 ISG15 ANKH RRP12 MRPL34 CMPK2 BUD23 PBXIP1 APBB3 CCR5 USF2 CFAP99 VPS37B LIF ZNF469 CRIP1 ATP5MC1 BBS1 UBASH3A TOMM40 DNAJB1 UBTF KLHDC3 POP4 TUBG2 HPS3 CDKN1B MIIP EBNA1BP2 SARS1 HCCS VPS26B EPRS1 RPF1 SLC7A11 SYNCRIP MINK1 TMSB10 MAP7D3 SLCO4A1 CHD9 ADGRG5 HSP90AB1 BRD4 AOAH ACTR3 PACS1 TMEM204 EEF2 CD2BP2 RAB11FIP1 CASP4 TM7SF2 SELENOK MAPKAPK2 LBH RNF213 TTC31 KAT2B GTF3C1 SAMSN1 VPS25 PRKX CD79A NAPA PSMA7 KIZ BAZ1A TAGLN2 ASIC1 TBC1D1 SUDS3 ZSWIM6 SLC6A6 FAM117B KDM4A TMEM33 PLCD1 RPUSD3 NR1H2 PCM1 WDR70 PTBP1 PPM1A HERC6 BAZ2A LDHB CD5 CD6 RER1 HMGB1 EMC6 AHNAK GNAO1 XIAP POMP ARID4A PHF23 CSTF2 ABCA7 DUS4L SH3BGRL3 BANP TMEM63A ACTB DNAJB11 ZMYND8 NAAA VDAC3 NIBAN1 NR3C1 UBE2A PDCD10 HLA-DPB1 SNU13 MICU2 TARBP1 CLDND1 SNW1 CKAP2 MSANTD4 FUS UPP1 EIF4EBP2 HSD17B4 COPB1 NAA35 HSPH1 NOP58 NUMA1 ZC3H12D STK38 MON1B CEP152 MRPL24 PPM1G MYB HNRNPK SKAP1 NANS MT1E TMEM248 ME2 YPEL2 KNOP1 RRP7A PDE4B SAMD9L RBM33 SZRD1 USP21 KIF5B UBR2 SND1 CD7 RPL13 RALBP1 REPIN1 OAS3 NTRK2 WDR44 SGSH FOXO3 PAICS NOA1 ZC3H4 TRAF3 TOR1AIP1 NFE2L2 CTNNA1 SPG7 SLC35B1 ADAM19 HCFC2 PCNA BRIX1 FAM91A1 CCT7 MIDN CBFB CDK4 CDK6 C1orf35 LARP4 BCCIP CCNYL1 LMNB1 SNAP23 TMF1 DCUN1D4 COPRS MBP PROK2 PPOX NBEAL1 ATP6V0A2 DNAJB12 ATP11B RNF10 NOL4L FYN AARS1 PABPC4 TNRC6B ARHGAP45 SRFBP1 ASB2 DUSP1 ABCC1 ZDHHC7 PRNP NAB1 HBS1L SAMD3 KIF22 TMCC2 FAM177A1 ZAP70 NABP1 UCP2 STX11 HEATR5B NUCKS1 CEL TBC1D22A ARID3A ATP2A2 CCDC77 TLE3 SAT1 EIF3B EPHA4 SNX10 DAZAP1 FBXO9 MSL1 CSF1 USP15 MDN1 CYTIP NPDC1 WDR54 QARS1 PIM1 SNRNP70 FUBP1 HSPA5 FARSA AHSA1 PDCD7 NUSAP1 FRMD4B RAD23A SMAD3 URM1 RASSF3 TMEM94 TMPO MLXIP INPP4A LARP1B POFUT4 DRG1 AGAP3 NCOA2 CCR2 CCNG2 USP28 SUPT4H1 TSHZ1 ZNF440 LRRN3 TUT4 SP4 MAT2A BLM APOBEC3D WDR1 PRR5 SCRN2 TNF HBP1 PCK2 RSL24D1 NFRKB SAP30 PPDPF HEXIM1 CARMIL3 LIN9 CFL1 FAM53C NCK2 ITGAM CBX5 CLEC2D RUVBL1 MYLIP RELB ONECUT3 CRISPLD1 FGD3 KLHL17 GPR107 MPST VAV1 U2AF1 RNF157 DGKH NCALD HAGHL CCNL1 DRAP1 THEM4 TMC8 UPF3B SLC25A38 CCDC66 TSPAN17 CAMLG TOM1 IRF7 EPB41 CDK19 PLAAT4 PMS1 ZCCHC10 SUMO1 CRBN SP110 PRKD2 CIZ1 ORMDL3 ARGLU1 ICAM3 MAPKAPK3 FLNA ABCA2 CBLL1 TTC17 SCPEP1 GMPR2 MAP2K4 HLA-DPA1 CCDC117 CETN2 FCHSD2 GRK2 ETNK1 XRN1 OSBPL3 JAKMIP1 PSMD8 RPS6KB1 GALNT1 NDUFA6 SIRPG SLC27A2 PIDD1 RAB10 MTA1 GOT1 TAX1BP1 RGS2 PHTF2 POLH HPGD PPM1L NOL7 NFATC2IP PBDC1 USP48 XYLT2 MRFAP1L2 SMARCAD1 RPL13A WDR48 PPP3CC CMTM7 VCL SLC19A1 NOP10 TPRG1L ZDHHC5 SLC1A5 HKDC1 PHF20L1 STIM2 CHMP7 WDR35 TRIM21 CFAP69 SLC16A3 PCNX1 PNPLA6 CST7 SLAMF1 SFPQ PRKCB NIBAN2 MRPS6 HELZ2 CCDC9 PSEN2 TMEM67 CEBPG CWF19L2 HDGFL2 RALGAPA2 NDFIP2 TSC22D3 BTN3A1 MPRIP S1PR4 SLC75A1 TNFAIP3 ZFP36L2 SLC25A44 ASNS DRC10 PDS5B MRNIP MYO1E TSEN34 SINHCAF KIF2A DUSP5 VILL SFXN3 CD46 SYF2 RPL22 ARL8B HM13 ACAP2 CD55 RRBP1 TMBIM6 SLC15A4 EIF4B DDX17 ADGRE5 GATA3 AP2B1 CAAP1 CNPY3 EBP NTHL1 ITGB7 CDV3 CDKN1A SLC20A1 PA2G4 IMMT TP53BP1 EFR3A NLRP1 CCZ1 RALA CTDSPL2 MMD GLB1 HP1BP3 TMCO1 DPY19L3 SLC25A3 WAS JAML PCGF5 ZMYM3 TTC39C WDR18 PSTPIP1 IRF3 CCAR1 PPP1R12A XAF1 CDC25B CIITA CDC42EP1 NMD3 TOX INTS1 RPL30 OAS2 RAD21 TXNL4B NDUFB9 PPP1R11 SLC25A36 POLE4 ELOC XPOT PHF3 JUND WDR4 YES1 MCM6 SNX20 MTHFD2 YIPF6 FASLG SIDT2 SYNM ATG5 PCMTD1 HIC1 SH2B3 FPGS ZNF587B REXO1 PTPN18 PDE4A MCM7 PRMT3 MKNK2 PEAK1 PRDX1 SOAT1 RB1CC1 ANKRD36 TENT5C RPS26 PSME2 ATP8B4 CCND2 PDCD2 DENND2D PHGDH BAX TRIP12 PPP1R14B IL23A NUP58 CAMK4 TMED5 PDK2 BICDL1 TMT1A GZMA DDA1 PKM EIF2AK1 ARID3B CTSC STK25 CTH ANXA1 PLSCR1 IARS1 FOXN2 TMEM219 DTYMK PTPN7 TPM3 UNG GSTO1 ADA CLTA IL27RA SRPK2 IFNG LLGL2 RFX7 ACTR10 LAPTM4B FOXN3 STAT6 GADD45G KCNAB2 FOXO4 PRR13 CBX4 ZC3H15 ANAPC4 SIRAL2 RIF1 ATG16L1 MRPS25 TINF2 SLC6A9 VPS16 ZNF140 ATP5PB EXOSC3 PPP1R15A SERPINB9 SPTBN1 XBP1 ZC3H12A SENP1 BATF SH3GLB2 PLEKHA1 SIGIRR PPP1R3E FBXO22 SIRT5 TP53I13 MYO1G IFI44 FBXO32 TFDP2 DIXDC1 IFT57 THRA NISCH TANK SLC2A3 CD2AP TFDP1 CASP6 JAK2 PSMG1 MOB3C MED19 MDFIC ZNRF1 POLG2 DARS1 IGBP1 DPP4 BCAT1 FLOT1 MX2 MGAT4A USP53 TENT4B LCP2 ANXA11 PHPT1 MGLL NME9 DDX5 JAKMIP2 METRNL CLK4 NLRP2 SIRT1 SPAG6 ROMO1 MOB3A SLC16A11 RFC5 TGFBR2 SEPTIN9 PWP2 SETBP1 HMCES FAM217B HSPA4 SNRPE SLF1 MAP4K1 IAH1 CFAP97 PSMA3 ERBIN PRSS23 IDH2 UBIAD1 PMM2 LTB4R GPAT3 MX1 APBB1IP SSRP1 MIDEAS VARS1 ERCC5 SEC61A1 CNOT11 GGA1 CENPC CD53 CDC37 HSBP1 GIMAP8 IL18RAP INAFM1 SACS FLNB PYHIN1 HSH2D APOL6 GNL2 PTPN6 HELLS WASHC2C NLRC5 INF2 STARD9 GBP4 SEC14L1 EML2 RSRP1 COQ10B ARHGEF18 CBX1 XPO1 PSMB1 LSP1 SAMHD1 RGS1 MED12 JARID2 USP3 UPF3A MAP7D1 USP10 NARF BST2 PTPN22 DGLUCY TMEM268 UBXN11 IL5 NEDD9 FOS HNRNPAB NMI MAP4 PPP1R16B GOLGB1 RNF19A DGKZ NOTCH2 RARS1 TSPAN32 TMEM217 SMARCA5 ZNF683 ZNF282 CYTH4 GTF2E2 OPTN TM7SF3 TLNRD1 SLC3A2 SUFU IKZF1 SSR1 TNFRSF8 MRPL58 LSM6 F2R NIP7 NUBP1 ERGIC1 TM9SF3 PFKL SP100 MXRA8 SEH1L SPIN1 PLEKHG3 STK10 CSNK1G2 NBEAL2 ZNF224 NPRL2 CCL5 LTB RNF181 AFDN KBTBD3 PMAIP1 SH3BP1 GALT GTF2H2 SPEF2 TEX264 KIAA0040 ADD1 FAM76A RPS6KA1 LRCH4 PCYOX1L CTSW NASP CD82 PDCD4 RCOR3 VNN2 IFIT1 AHR ANKRD44 NUCLEOLIN BCL3 MARF1 ILKAP CROCC PPP1CB SBK1 EWSR1 BTN2A2 CAST PHYH TXNDC17 MXI1 JAK1 TIMM22 MED25 LRRC2 RASGRP2 STK40 CEP164 HERC1 MARS1 ITGA6 DCAF13 RSAD1 BCL2L11 KPNA4 REL CIAO2B ADARB1 GRAMD1C HDAC5 MOB1A S100A4 KDM8 RRN3 SLC44A2 SUPV3L1 TMEM91 LGALS9 AKNA HEATR1 ACTR2 ARF6 ZNF384 DDX19A KLRC2 TMX4 USP16 FOXJ2 GAK SOCS2 GABARAP PPWD1 PTPN12 NIN ITPKB SNTB2 EIF3F STK24 PPHLN1 RSAD2 TXNL4A ANAPC5 S100A10 SEC23B CSNK1D ZCCHC2 MCTS1 TCF7 ADCY7 CDCP1 EML4 EGLN3 MANF EHBP1L1 UHRF2 NARS1 HLA-E CPNE5 UQCRB CXXC1 ANXA5 UFM1 TRIB3 CFAP70 CNP DEK DDX60L SPRY1 IL17RA TGFBR1 CAMKK2 PSMD1 HSP90AA1 UMODL1 CD70 GLRX3 RSBN1L MTERF4 CASP7 DOCK8 MRFAP1L1 ETHE1 COA4 HDHD3 GPN1 ARF1 RESF1 RIDA KCTD7 AP3M2 CTNS MAP2K6 CD164 KMT2E MAPRE2 METTL25B IL13 AP2M1 CBX3 UTP18 GALNT11 XPC QTRT2 RAP1B ALG11 TRAFD1 C1orf56 RGS16 ENO1 ZYG11B CHCHD2 STAU2 QSOX1 MINDY2 NBR1 NDUFAB1 OSBPL7 R3HDM1 S100A11 ERP29 MCUB HMBOX1 CCDC69 UBALD2 MADD KLF13 MSL3 KLHL3 SESN3 BRD3 ATP7A SP140L CENPH TBCD MRPS33 PFDN2 GAS2L1 VAT1 ACVR2B S1PR1 RBM3 WARS1 NUDT16L1 GAMT SHOC2 KATNIP SNRPD1 SF3B1 GSPT1 TP53RK ZBTB1 PRRC2C MRPL52 PABPC1 DDX21 PNPLA2 HMX3 MIER1 TIMM13 SH2D3C CAB39 SESN1 MED14 SFMBT1 MAP3K1 ARAP2 ST8SIA6 CPSF1 SDF2L1 DEXI EIF4G1 PGK1 PUF60 HNRNPH1 MMS19 TMEM120A PSMB4 SYNE2 THAP11 ULK1 HCLS1 RUNX3 RBM28 MYDGF CISH RBBP6 MED15 JAK3 STAT5B DDX60 FARSB C12orf57 LRRC8D PSPC1 EHMT2 PPAN SMC1A MYO1B PSMB5 PRPF6 KLHL24 EMG1 TREML2 TIPIN PFDN1 IL7R USP20 LRRC37B MRPL42 KDSR DCK DENND3 PEBP1 CD69 CAPN1 ARL4C FAM193B SLC38A5 JADE2 UBA2 ATG16L2 KDM6B ADGRG1 PPP3CA NXF1 KMT5C TPM4 TMEM164 MAGEH1 INSIG1 CAMKMT PIF1 YKT6 EPSTI1 VRK3 IFI6 SIN3B NCOA7 CACUL1 PARP8 DFFB TACC1 CCDC88C GGA2 DTNBP1 CBS TIMM8B CAP1 CD33 FNBP1 TCAF2 STAU1 HNRNPM DSE RNPEP RRM1 MRPL51 MAP3K3 NAT10
Column: mmc16.xlsx-IL15_Epi__-_NA-ENSEMBL

Paper: PMC7049906 (part 4 of 5)
